Paper: PMC4230492
Source: Rummagene, which extracts columns of genes from supplementary tables. Genes are given as human symbols even where the study used another organism, and not in the table's order.

Column: v1.xml-Table_I-Gene_Name
Genes (11): CD163 MMP9 CD14 C3 APOE GAS6 TREM2 TGFB1 IL1B IFI30 SPP1

Column: v1.xml-Table_II-Gene_Name
Genes (10): NOG NCF1 STMN3 MCM4 IL18RAP DAPK3 CTSG IL18R1 CCR7 LRRFIP1

Column: v1.xml-Table_IV-Cytokine
Genes (5): CCL5 IL10 VEGFA CXCL10 IL6
